Paper: PMC11941229
Gene lists read by software from the paper's tables and supplementary files (Rummagene). Names were converted to human gene symbols, whatever the organism studied; row order is not kept.

Column: cimb-47-00173.nxml-Table_2-Protein
Genes (7): TPBG, CT45A3, HOXA4, BEX3, DOT1L, ZNF185, SNX19

Column: cimb-47-00173.nxml-Table_3-Ensembl_Id; cimb-47-00173.nxml-Table_3-Symbol
Genes (20): MTMR8, TMEM215, WASF3, ZNF185, PARD3, WFS1, TUB, TCEAL9, MGMT, TPBG, TMEM54, BCL9, CT45A3, HOXA4, STAC, PPFIA2, HOXB9, BEX3, SNX19, GSPT2
